Paper: PMC8350117
Source: Rummagene, which extracts columns of genes from supplementary tables. Genes are given as human symbols even where the study used another organism, and not in the table's order.

Column: fvets-08-679947.nxml--Name
Genes (5): GAPDH, VEGFA, CYP19A1, BAX, BCL2
